Paper: PMC9540508
Source: Rummagene, which extracts columns of genes from supplementary tables. Genes are given as human symbols even where the study used another organism, and not in the table's order.

Column: Table_2.xlsx-Sheet1-Cuproptosis-related_genes_with_significant_prognostic_value; Table_1.xlsx-Sheet1-43_cuproptosis-related_genes_in_the_study; Table_3.xlsx-Sheet1-Expression_patterns_of_cuproptosis-related_genes_in_cancer_cells_and_non-cancer_cells
Caption: genes with a significant prognostic value ( Figure 1B , Supplementary Figure S1 , **Supplementary Table S2**)  Click here for additional data file
Genes (43): AOC3, ATOX1, ATP7A, ATP7B, CCL8, CCS, CD274, COA6, COX11, COX17, CP, DBH, H3C1, LOXL2, MAP2K1, MAP2K2, MT-CO1, MT-CO2, MT1A, MT1B, MT1E, MT1F, MT1G, MT1H, MT1M, MT1X, MT2A, PDE3B, PDK1, SCO1, SCO2, SLC25A3, SLC31A1, SLC31A2, SOD1, TYR, UBE2D1, UBE2D2, UBE2D3, UBE2D4, ULK1, ULK2, VEGFA

Column: Table_11.xlsx-Sheet1-Unnamed_1
Caption: showed significant positive relations with TIS and inhibitory immune checkpoints ( Figure 4E , **Supplementary Tables S11**)  Click here for additional data file
Genes (18): CCL5, CD27, CD274, CD276, CD8A, CMKLR1, CXCL9, CXCR6, HLA-DQA1, HLA-DRB1, HLA-E, IDO1, LAG3, NKG7, PDCD1LG2, PSMB10, STAT1, TIGIT

Column: Table_4.xlsx-Sheet1-DEGs_between_two_distinct_cuproptosis-based_patterns
Caption: in a heat map and a volcano plot ( Supplementary Figures S4B, C , **Supplementary Table S4**)  Click here for additional data file
Genes (112): ADAM7, AP1M2, AQP4, ARX, ATP6V1B1, BMP5, BPIFB1, C8G, CAMK2B, CCDC154, CCDC78, CCDC85A, CHRDL1, CKMT1A, CKMT1B, CLCNKA, CLEC6A, CNTN1, COL11A1, CP, CPT1B, CPZ, CR1, CYP11A1, DACT2, DIPK1C, EDAR, EPN3, EPO, F13A1, FA2H, FABP3, FBN3, FPR2, FXYD2, GABRB3, GALNT4, GOLGA8B, GPR31, HAGHL, HHATL, HRK, HSD17B3, HTR6, IGFN1, INSYN2B, IRX6, KCNK2, KLK15, KLK3, KLK4, KRTAP5-1, KRTAP5-8, MCHR1, MCRIP2, MEGF10, MLXIPL, MOG, MRC1, MROH2A, MROH7, MSANTD3-TMEFF1, MT-ATP8, MT-ND3, MT-ND4L, MT-ND6, MUC20, MUC6, NDNF, NKAIN4, NKD2, NMRK2, NPIPA3, NPIPB11, NPIPB5, OMD, OPCML, PALM2AKAP2, PCDHGB1, PCSK1N, PEG10, PILRB, PKP1, PLA2G4F, PLIN5, PSG4, PTGFR, PVALB, RAB26, RHBG, RHCG, SAPCD1, SFTPB, SHOC1, SIGLEC6, SLC22A14, SLC6A20, SMIM5, SORCS3, SST, ST8SIA6, STRC, SULT1C2, THRSP, TIMP3, TJP3, TNR, TRIM74, TTR, YBX2, ZDHHC11B, ZNRF3

Column: Table_12.xlsx-Sheet1-Unnamed_1
Caption: with TIS and inhibitory immune checkpoints ( Figure 4E , Supplementary Tables S11 , **S12**)  Click here for additional data file
Genes (22): ADORA2A, BTLA, CD200, CD200R1, CD274, CD276, CD80, CD86, CEACAM1, CTLA4, HAVCR2, IDO1, KIR3DL1, LAG3, LAIR1, LGALS3, NECTIN2, PDCD1, PVR, TIGIT, VSIR, VTCN1
